Paper: PMC5904225
Source: Rummagene, which extracts columns of genes from supplementary tables. Genes are given as human symbols even where the study used another organism, and not in the table's order.

Column: 401_2018_1830_MOESM7_ESM.xlsx-Data-Unnamed_0
Caption: Supplementary material 7 (XLSX 15 kb)
Genes (13): CCL2, CCL20, CCL3, CCL4, CCL5, CCL8, IL10, IL16, IL18, IL1A, IL1B, IL32, TNF

Column: 401_2018_1830_MOESM6_ESM.docx-0-Gene
Caption: Supplementary material 6 (DOCX 134 kb)
Genes (17): AMBN, AMELX, AMELY, BCL11B, DLX1, DLX2, DLX3, DLX6, DSPP, EDAR, ENAM, KLK4, MMP20, MSX1, MSX2, ODAM, SP6

Column: 401_2018_1830_MOESM8_ESM.xlsx-Data-Gene_symbol
Caption: Supplementary material 8 (XLSX 201 kb)
Genes (436): A1BG, A2M, ACAN, ACTB, ACTN1, ACTN4, ACTR2, ACTR3, ADAMDEC1, ADIPOQ, AEBP1, AFM, AGRN, AGT, AHCY, AHSG, ALAD, ALB, ALDH1A1, ALDOA, AMBN, AMBP, ANG, ANK1, ANXA1, APCS, APEH, APLP2, APMAP, APOA1, APOA2, APOA4, APOB, APOC1, APOC2, APOC3, APOD, APOE, APOF, APOH, APOL1, APOM, APP, ARF3, ARPC2, ARPC3, ARPC4, ASAH1, ATP6AP1, AZU1, BGN, BLVRB, BPIFA1, BPIFB1, BTD, C1QA, C1QB, C1QC, C1R, C1RL, C1S, C2, C3, C4A, C4B, C4BPA, C4BPB, C5, C6, C7, C8A, C8B, C8G, C9, CALM1, CALML3, CALR, CAMP, CAND1, CAPG, CAPN2, CAPNS1, CAPZA1, CAT, CBR1, CCT8, CD109, CD14, CD248, CD44, CD5L, CDC42, CDH1, CEL, CFB, CFD, CFH, CFHR1, CFHR2, CFHR4, CFHR5, CFI, CFL1, CFP, CHGA, CHGB, CHI3L1, CLEC11A, CLIC1, CLSTN1, CLU, CNDP1, CNDP2, COL12A1, COL15A1, COL18A1, COL1A1, COL5A1, COL5A2, COMP, CORO1A, CP, CPB2, CPN1, CPN2, CPQ, CRTAC1, CSPG4, CTHRC1, CTSB, CTSC, CTSD, CTSG, CTSH, CXCL10, CYRIB, DEFA1, DKK3, DKK4, ECM1, EEF1D, EEF2, EFEMP1, EFEMP2, EIF5A, ELANE, ENO1, EPYC, F10, F11, F12, F13A1, F13B, F2, F5, F9, FBLN1, FBLN2, FBLN5, FBP1, FBXO7, FCGBP, FCN2, FCN3, FGA, FGB, FGG, FLNA, FLNB, FN1, FNDC1, FRZB, FSTL4, FSTL5, FTL, GAPDH, GAS6, GC, GH1, GOLM1, GPC1, GPC4, GPLD1, GPNMB, GPX3, GRN, GSN, GSTO1, GSTP1, H2BC18, H3C15, H4C1, HABP2, HBA1, HBB, HBD, HBG1, HEXA, HGFAC, HK3, HP, HPR, HPRT1, HPX, HRG, HSP90AA1, HSP90AB1, HSP90B1, HSPA1A, HSPA5, HSPA8, HSPG2, HTRA1, IDH1, IFI30, IFNA2, IGF2, IGFALS, IGFBP2, IGFBP3, IGFBP5, IGFBP7, IGLL5, IQGAP1, ISLR, ITGAX, ITGB2, ITIH1, ITIH2, ITIH3, ITIH4, ITLN1, JCHAIN, KLKB1, KNG1, KRT1, KRT10, KRT14, KRT16, KRT17, KRT18, KRT19, KRT2, KRT5, KRT6A, KRT7, KRT8, LAMA3, LAMB1, LAMB3, LAMC1, LAMC2, LAP3, LBP, LCAT, LCN2, LCP1, LDHA, LDHB, LGALS1, LGALS3BP, LOXL2, LRG1, LTA4H, LTBP1, LTBP2, LTF, LUM, LYZ, MAN1A1, MAN2A2, MASP1, MASP2, MDK, MFAP2, MINPP1, MMP12, MMP2, MMP7, MPO, MSN, MST1, MX1, MXRA5, MYH9, MYL12B, MYL6, NDNF, NPEPPS, NPNT, NPTX2, NRP1, NRP2, NUCB1, OAF, OLFML2B, OLFML3, OMD, ORM1, P4HB, PCOLCE, PCOLCE2, PCSK1N, PCYOX1, PDIA4, PDIA6, PFN1, PGAM1, PGD, PGK1, PGLYRP1, PGLYRP2, PIGR, PKM, PLA2G7, PLD3, PLEC, PLG, PLOD1, PLTP, POMC, PON1, PON3, POSTN, PPP2R1A, PRDX1, PRDX2, PRDX6, PRG2, PRG4, PRKCSH, PRL, PROC, PROS1, PROZ, PRPS1, PRTN3, PSAP, PSMA1, PSMA2, PSMA3, PSMA4, PSMA5, PSMA6, PSMA7, PSMB1, PSMB2, PSMB3, PSMB4, PSME1, PTN, PTPRZ1, PXDN, PYGL, PZP, QPCT, QSOX1, RAB1B, RAC2, RAD23A, RARRES1, RBP4, RETN, RNASE1, RNASE3, RNASE4, RNH1, RPS27A, S100A11, S100A9, S100P, SAA4, SCG2, SCG3, SCUBE3, SELENBP1, SELENOP, SERPINA1, SERPINA10, SERPINA3, SERPINA4, SERPINA6, SERPINB5, SERPINC1, SERPIND1, SERPINE2, SERPINF1, SERPINF2, SERPING1, SFN, SHBG, SIL1, SLC4A1, SLPI, SOD3, SPARC, SPARCL1, SPOCK2, SPP1, SPP2, SPTA1, SPTB, SRPX, SSC5D, TAGLN2, TALDO1, TF, TGFBI, TGM2, THBS1, THBS2, TIMP1, TINAGL1, TKT, TLN1, TNC, TPI1, TPM3, TPM4, TTR, TUBA1B, TYMP, UBA1, VAT1, VCAN, VCP, VIM, VTN, WARS1, WDR1, WNT4, YWHAB, YWHAE, YWHAG, YWHAQ, YWHAZ

Column: 401_2018_1830_MOESM4_ESM.docx-0-Gene
Caption: Supplementary material 4 (DOCX 134 kb)
Genes (20): AXIN2, BMP4, BMP7, EGFR, FGF3, FGF4, FSHB, GH1, KRT5, KRT75, LEF1, LHX3, MMP12, MMP9, NOTUM, POU1F1, SHH, TSHB, WNT3A, WNT7A
